Paper: PMC8203798
Source: Rummagene, which extracts columns of genes from supplementary tables. Genes are given as human symbols even where the study used another organism, and not in the table's order.

Column: 41598_2021_Article_91971.nxml--Unnamed_0
Caption: and clinical characteristics are shown in Table 1. Among the total BC patient population, **2**  Genetic testing outcomes in BC patientsGenetic testingYesNoUnknownTest typeBRCA1/2Multi-gene panelPGV identified—totalATMBRCA1BRCA2CDKN2AMLH1MSH6PALB2TP53APC (I1307K)BARD1BRIP1CDH1CHEK2MUTYHNBNPTENRAD51C
Genes (18): APC, ATM, BARD1, BRCA1, BRCA2, BRIP1, CDH1, CDKN2A, CHEK2, MLH1, MSH6, MUTYH, NBN, PALB2, PTEN, RAD51C, TP53, YES1
